Paper: PMC7831882 (part 4 of 4)
Gene lists read by software from the paper's tables and supplementary files (Rummagene). Names were converted to human gene symbols, whatever the organism studied; row order is not kept.

Column: Table_1.XLSX-GBM_invasion_markers-Gene_symbol
Caption: The GSVA scores of EMT were calculated using predefined gene sets (**Supplementary Table 1**)  Click here for additional data file
Genes (15): ADAM10, ADAM9, CCN2, CTSB, CTSL, DRAM1, HNRNPC, LGALS1, NREP, NRP1, SBSN, SEMA7A, SQSTM1, WNT5A, ZEB1

Column: Table_1.XLSX-EMT_markers-COL3A1
Caption: The GSVA scores of EMT were calculated using predefined gene sets (**Supplementary Table 1**)  Click here for additional data file
Genes (199): ABI3BP, ACTA2, ADAM12, ANPEP, APLP1, AREG, BASP1, BDNF, BGN, BMP1, CADM1, CALD1, CALU, CAP2, CAPG, CCN1, CCN2, CD44, CD59, CDH11, CDH2, CDH6, COL11A1, COL12A1, COL16A1, COL1A1, COL1A2, COL4A1, COL4A2, COL5A1, COL5A2, COL5A3, COL6A2, COL6A3, COL7A1, COL8A2, COLGALT1, COMP, COPA, CRLF1, CTHRC1, CXCL1, CXCL12, CXCL6, CXCL8, DAB2, DCN, DKK1, DPYSL3, DST, ECM1, ECM2, EDIL3, EFEMP2, ELN, EMP3, ENO2, FAP, FAS, FBLN1, FBLN2, FBLN5, FBN1, FBN2, FERMT2, FGF2, FLNA, FMOD, FN1, FOXC2, FSTL1, FSTL3, FUCA1, FZD8, GADD45A, GADD45B, GAS1, GEM, GJA1, GLIPR1, GPC1, GPX7, GREM1, HTRA1, ID2, IGFBP2, IGFBP3, IGFBP4, IL15, IL32, IL6, INHBA, ITGA2, ITGA5, ITGAV, ITGB1, ITGB3, ITGB5, JUN, LAMA1, LAMA2, LAMA3, LAMC1, LAMC2, LGALS1, LOX, LOXL1, LOXL2, LRP1, LRRC15, LUM, MAGEE1, MATN2, MATN3, MCM7, MEST, MFAP5, MGP, MMP1, MMP14, MMP2, MMP3, MSX1, MXRA5, MYL9, MYLK, NID2, NNMT, NOTCH2, NT5E, NTM, OXTR, P3H1, PCOLCE, PCOLCE2, PDGFRB, PDLIM4, PFN2, PLAUR, PLOD1, PLOD2, PLOD3, PMEPA1, PMP22, POSTN, PPIB, PRRX1, PRSS2, PTHLH, PTX3, PVR, QSOX1, RGS4, RHOB, SAT1, SCG2, SDC1, SDC4, SERPINE1, SERPINE2, SERPINH1, SFRP1, SFRP4, SGCB, SGCD, SGCG, SLC6A8, SLIT2, SLIT3, SNAI2, SNTB1, SPARC, SPOCK1, SPP1, TAGLN, TFPI2, TGFB1, TGFBI, TGFBR3, TGM2, THBS1, THBS2, THY1, TIMP1, TIMP3, TNC, TNFAIP3, TNFRSF11B, TNFRSF12A, TPM1, TPM2, TPM4, VCAM1, VCAN, VEGFA, VEGFC, VIM, WIPF1, WNT5A
